Paper: PMC4404697
Gene lists read by software from the paper's tables and supplementary files (Rummagene). Names were converted to human gene symbols, whatever the organism studied; row order is not kept.

Column: 12864_2015_1521_MOESM4_ESM.docx-0-Gene_ID
Genes (6): FGG, F7, F2, PLAU, FGA, PROC

Column: 12864_2015_1521_MOESM3_ESM.docx-0-Unnamed_4; 12864_2015_1521_MOESM3_ESM.docx-0-Unnamed_5
Genes (135): NFKBIB, FGG, SULT2B1, APOH, SULT1C3, SQSTM1, RBP5, MAP3K10, ALDH1A3, THBS1, ENO1, THBD, CEBPB, PLAU, GCLC, ORM1, MAP2K3, C4BPA, TFPI, UGT2B10, TUBB, IL6, RBP4, MAFF, FOS, GPX2, BDKRB2, PPP1R12B, HSPA5, F10, GAPDH, FGA, ACTA1, DNAJB9, GSTA5, SULT1C2, SAA1, NFKB2, ALDH1A1, DNAJA4, SMOX, HSPB9, MAOA, CSF2, FN1, SOCS2, AHSG, CES1, NFKBIE, F13B, TPI1, SULT1E1, HSP90AB1, ALDOA, UGT2B11, SERPINF1, ALDH3A2, TKT, CP, CYP2C8, EPHX1, MAP3K1, CITED2, HSP90AA1, FMO5, SOD2, ANXA1, NFKBIA, RAPGEF6, SAA2, GSTA4, IL11, RAPGEF2, PLAT, COL1A1, UST, UGT2B15, F7, CCL20, GSTP1, BDKRB1, EPS15, AOX1, FGB, MAP2K6, LDHA, COL10A1, CHST2, ALB, PRDX1, OSMR, F2, PRDX6, LDHB, F2R, HSPBAP1, ALDH1L1, HIP1, AKR1C3, FOSL1, CYP3A5, MAOB, SERP1, PROC, MAFK, ROCK1, IFT25, NDST4, KLK1, CYP3A7, TXNRD1, HNF1A, PROS1, GSTA2, HSPA6, CCL5, VCP, CSF3, ACTB, ACTA2, GSR, TNFRSF11B, FKBP5, PRKCE, HSPB8, ITIH2, ARHGAP24, C5, VEGFA, PLAUR, IL4I1, UGT2B7, UGT1A6, TNF, AMBP

Column: 12864_2015_1521_MOESM1_ESM.xlsx-1_5µgcm²_24h-Unnamed_1
Genes (145): ARL17A, NYNRIN, TNFRSF19, ZFC3H1, ZNF284, KMT2C, HECTD4, AGAP1, GOLGB1, PKN2, PPP1R12B, ANAPC1, VPS13C, KCNK7, GNAS, SIGLEC16, OGA, CCDC144A, NRP1, FOSB, TLE4, TGFBR2, VSIG8, RHOXF1, PFKFB3, EMC1, EMD, ZNF765, ZGRF1, DCDC1, AGO3, POU5F1, VAMP5, ATRX, KIAA1549L, MAML3, CYP1B1, AMBRA1, NAA35, SNX29, ARL17B, TSC2, MDH1B, RPRD2, GPR135, CA5B, AVIL, GOLGA6L9, TAS2R14, WNK1, PRRT2, RABGAP1L, TRIM61, MYRF, MACROD2, SLC7A9, HM13, NRCAM, UTRN, GSG1, FBXL17, MT-ND2, SMG7, DCLK2, MRPS25, ARHGEF28, PPP1R26, GDAP1, INVS, PHF8, RFX3, AFF1, FGD4, TNFAIP3, EPS15, RAPGEF6, CAB39L, GLI2, WTAP, ORC2, THSD4, ARHGAP24, ZNF407, ALPK3, ORM1, TAS2R45, ANKRD36, ZMYND11, NAV1, ROCK1, AFDN, EFCAB6, PHF20L1, OFD1, BRWD1, ANKFY1, C16orf86, SMG1, ABCA9, AXIN2, FRAS1, ACTA1, FHIP2A, TTLL5, TSPYL5, NADK2, TET1, HIP1, EDEM3, TTC3, EPHA4, CYB5R4, RPA4, SCAPER, CHMP1B, CENPN, TBL1XR1, NCK2, POTEM, HIPK2, STARD13, TLE1, DMTF1, TIAL1, TLK2, CNTNAP3, DNAJB5, AQP1, CNTNAP3B, FOSL2, MAN1B1, CCDC183, CNST, SLMAP, HAUS3, PRPF40A, PSMD10, RAPGEF2, PTTG1IP, FRMD4A, TBC1D1, CCDC150, RNGTT, KANK4, VEGFA

Column: 12864_2015_1521_MOESM1_ESM.xlsx-3_0µgcm²_24h-Unnamed_1
Genes (549): PTGES, SBSN, VIL1, HBEGF, NRTN, IL4I1, CREBRF, STC2, UNC5CL, NFKBID, ACTG2, NTF4, VAT1, FGFR3, KLHL38, HMGA2, LIN7A, ITGAX, C9orf152, ST8SIA4, NCR3LG1, TBC1D8B, NR4A3, RSPH14, CD22, PTPRN2, RGS8, HBB, STON1, DEFB112, NYNRIN, ITGA1, BEX4, SPTLC3, SMOX, TINAG, SERP1, SLCO4C1, VPS18, DEFB1, FLCN, WNT4, CYP4F3, CPN1, BCAS1, AMPD3, TIPE3, C2orf72, NHERF4, ZEB2, DNER, IL6, ADRA2A, LAMC2, USH1C, PDGFC, F7, CABCOCO1, SLAMF7, PFKFB2, RRAGD, NCR1, CDCP1, RRAD, SALL2, KRT20, PROC, ITGA3, HCAR3, EDAR, TM4SF1, ENTREP1, INSL4, SSH2, MMP10, DDIT3, SERPINF1, EPCAM, SAA2, TRIM22, CDH1, UGT2B15, CP, INPP5D, AADAC, PGPEP1L, COXFA4L3, IL21R, FOXA1, ITGA10, CACNA1G, STEAP1, RCOR2, ADM2, NPC1, TM4SF5, SLN, MMP1, CASS4, ADGRV1, LCN2, ENTPD2, TTR, EHF, ARHGEF15, PRSS35, SLC23A1, KLK1, UBD, TM4SF4, NTRK3, TSBP1, PLA2G4E, ABCB5, LETM2, SGCA, VEGFC, IFFO1, SPARC, PLCB1, ACY3, UNC13A, CFHR3, DIRAS3, CTSL, CAPZB, GBP6, MCTP1, KRT15, FOXJ1, TFF2, SORBS1, ZNF804A, EVI2A, SPINK1, SERPINE2, CRLF2, STAT5A, CCL20, CD68, AKAP19, TMEM37, KLHDC7B, HMGN5, NOTCH3, DHRS9, TMEM150A, CCDC34, MT4, LRRC4C, SPNS2, CCK, NPNT, AKAP14, PHYHD1, RASGRF1, IL11, GRHL3, PDE2A, HSPA6, PXDC1, SLC5A11, ATF3, ASCL2, WIPI1, KCNK5, SORCS3, CYRIA, UAP1L1, ASGR1, C6, TC2N, LIPG, FCRL5, CLDN12, KCNV1, PLA2G4C, IFT25, GSTA5, SPATA17, IGFBP1, COL13A1, CRYAB, SSTR2, ADRB2, ZNF660, IPCEF1, NAV3, GAL3ST1, TRAF1, DUSP5, SLC1A7, TLR1, TMEM201, MAFF, QTMAN, ANKK1, APOH, IL23A, HPX, SH2D3C, TAS2R46, SAMD11, GEM, AGR2, ZNF431, POU2AF3, EGLN3, SYTL3, DNAH17, CFAP74, CEP44, GALNT13, FBXO24, LHCGR, CDH16, MYLIP, FAT3, HOGA1, TCAF2, KANK4, PLAUR, FOXD2, SLPI, ACP5, BEGAIN, PTPRR, MVD, CNGA4, CORO2A, OXR1, KRT4, NEURL3, ATOH8, AVPI1, RBCK1, MARCHF4, SLC26A9, VIT, GABRA5, PLAU, FBXL16, TRAPPC3, NPR1, SLC16A6, TMEM106A, GIP, LBX2, HABP2, EFR3B, NID2, PSAPL1, GPX2, PADI3, NDST4, RASGRF2, ARR3, GJB3, MCF2L, PLIN2, IRX4, NECAB2, SMPDL3B, PPP1R15A, THRA, CFI, KRT34, SPTB, WFDC2, AKR1C4, VGF, TMEM156, NR1D2, OASL, KCNJ8, SULT1C2, PRODH2, SCX, PDP1, KCP, BMPER, KRT222, PATL2, DMRTC1, SCNN1D, EREG, LY6K, IRAK2, GOLGA7B, MAP2, SLC7A7, ANXA9, CFH, ANKS4B, FA2H, EXTL1, PITPNC1, TNFAIP3, MFSD12, CNN1, MGAM, FGA, MEGF6, CLMP, RHCG, PTX3, BDKRB2, PNMA6A, SPACA4, SERPINA6, ACSS2, TM4SF20, IYD, PKDCC, KCNJ16, ALDOB, TPRA1, BAAT, ABCA1, HSD17B14, BEX2, PALLD, CABP7, SLC17A4, BMERB1, IL32, KLRG2, RELB, SPOCD1, SOWAHA, GHRH, ATP6V0D2, VAV3, DDC, TPD52L1, PLEKHH2, KCNJ4, SYNDIG1, COL1A1, LRRC52, CHST2, ZNF730, DNHD1, HS3ST3B1, CCL5, A1CF, ANG, TMEM215, ABLIM3, BDKRB1, ARHGEF4, PCSK5, GNB3, TGFA, ABCG2, VWA3A, TRIM54, MOB3C, SOD2, ASB2, GREM1, CFAP47, PLA2G10, TTC21A, PLAAT5, AMBP, NIBAN1, MUC12, LMO7, CRIP3, GPR179, GPRC5A, SUSD4, IL24, RNF182, HOXB2, KIF19, GH2, BCL2A1, F2RL1, PTPRC, WNT6, KANSL1L, DCDC1, MYO1A, TAF4B, EMP1, SULT2B1, ERBB3, STAMBPL1, PLCXD3, C10orf67, PTGS1, PLEKHH1, SCG5, SERPINB8, PRSS56, CGN, GALNT9, TCHH, FGL1, RGS2, NYAP1, SEMA5B, CSGALNACT2, TTC9B, AQP3, SAA1, PODXL, SLC38A2, RNASE4, TMEM270, FGB, DCLK1, PXMP4, EGR2, APOLD1, NEK7, CDH4, LGALS2, FAR2, C6orf132, NFKB2, PTGDR2, SLC16A10, EPB41L4A, HMBOX1, SERPINB7, PTPRH, PRR15L, SUPT3H, HGD, RPA4, NLRP6, CRYM, COL4A4, ECM2, SZT2, PALM3, ANKRD40CL, PPTC7, ANK3, RAB37, TAC3, TGM2, PROP1, COL9A3, NCALD, RIMKLB, GRIK3, BIRC3, KIR2DL4, CCL7, KCNE3, SOCS2, PROM2, NABP1, SLC6A9, TM4SF19, ADGRF4, HRK, OR5T3, OSBP2, RAX, LAT, CLDN2, CATSPER1, SLC24A2, TMT1A, MIA2, CD86, CCDC85A, CSF2RA, CCDC8, CXCL12, CHAC1, C4BPA, IFITM1, DMRT1, BTBD16, OR51I2, AKR1C1, ELMO1, CA9, SELENBP1, DAND5, SASH1, RSPH6A, XBP1, FOXS1, ARRB1, FOSL1, DHRS3, ICAM1, DMBX1, RAB3B, TMEM158, ECM1, HES3, ACSM3, FOS, SACK1A, RNF43, TRIB3, STC1, NEURL1B, CEMIP, PALM2AKAP2, C11orf96, PACSIN1, CSF2, AP5Z1, FXYD3, HSPB8, PRSS22, CXXC4, PPP6R1, ST6GALNAC1, LRRC2, EGR1, QPRT, TFF3, FGG, GJB1, CD302, ABCA12, EDN3, SELENOP, LGALS7, XDH, SACK1E, PPP1R1A, LY6D, SLC29A4, LRRC19, ANPEP, PDZK1, ANXA10, ANXA13, FCMR, CD55, FMO5, ARMCX1, RIN1, PMCH, SOWAHD, DACT2, TEX19, CCBE1

Column: 12864_2015_1521_MOESM1_ESM.xlsx-6_0µgcm²_24h-Unnamed_1
Genes (1699): NPY1R, TFF2, HTRA3, TFPI, RASA4, ABCC6, TMSB15A, PTGIR, HSPA6, DNAH11, ADD3, CSTF3, CHRND, TMT1A, GPR20, LHX1, MYLIP, FOXD3, DNAI3, PTK6, FOS, LETM2, HAVCR2, SPC25, GABRA5, SP9, MFAP4, CCNO, MARCO, PDE3A, FMO5, NXNL1, CCDC157, GUCY1B1, PFKP, TM4SF20, PLAG1, AGMO, KCTD13, LGALS7, SYNGR4, CSRNP3, LLGL2, AKAP12, SEMA3F, KLHL21, UGT2B7, TSC22D3, NPR1, HMGCLL1, NOX3, SPMIP7, ANKRD37, ERCC4, CYP3A5, RGS11, RRM2, VEPH1, AXL, RGS9, SLAMF7, TEX38, IFIT3, MPC2, BNIP3L, PTX3, MAP2, ANXA4, ZMAT1, HGFAC, PLCB2, BTBD16, HIGD2B, GAL, PLXDC1, CFAP47, SET, ENPP1, ACRV1, PLD5, CRLF1, ASPNAT, BMPER, C1QTNF2, FYB1, CD19, LUZP1, TNS2, BTBD17, HBB, HBM, ABHD3, DVL1, HNMT, UGT2B15, ASB2, FBLN5, GPR37L1, SERPINA6, ACSL4, ZBTB46, LRRC19, OR2AT4, KCNE3, EPB41L4A, TLR10, FGR, INPP1, FICD, WNT7A, CD302, PLPPR1, KRTAP4-1, CREB5, SNX8, NFIA, FXYD5, BCHE, LINGO2, ST3GAL1, DLX2, SERPINB8, MNS1, CA11, NABP1, ST6GALNAC1, MOB3C, MEGF9, MARCHF3, ACOXL, POU1F1, TMC8, HK1, GPR153, NHERF4, PERM1, RIMKLB, EPN3, GALNT4, EMILIN1, HRK, SLC38A7, SPNS2, INA, HLA-DMA, ITGAL, ALB, NDRG1, H3C15, UBE2QL1, ANKS4B, FN1, NR4A3, PDGFRA, KRTAP1-5, TGM2, SYNDIG1, FGFR4, RSPH14, P2RX5, TNNI3K, LDLRAD4, MPP4, UST, BRI3, TPRA1, PAPLN, OTX1, GARIN3, OBSCN, CAGE1, PKD1L2, SELENBP1, DST, SRPX2, HSPB9, ELFN1, MXD3, PPARG, CDH16, C6orf132, RDM1, TINCR, RIPPLY3, MYO10, TAFA2, POU2AF3, ANO6, NECTIN4, GREM1, CENPN, PROSER2, TMEM201, TFPI2, TMEM156, KYNU, SPMIP8, SESN2, POLR2F, CABCOCO1, ITGB2, PFKFB2, MC5R, OOSP1, SAA1, CYP17A1, ANTXR1, SMARCA2, RNASE1, ABLIM2, FNIP1, AMPD3, C4BPA, MYPN, LRRC2, NPHS1, ANXA9, R3HDML, GOLGA7B, PRSS37, CFAP263, SPACA6, RAB39B, SLC3A1, SCNN1A, KCNK1, MPV17L, STXBP5L, NTF4, LRRTM3, ITGA5, HSD17B1, SHROOM2, GREM2, FXYD3, AK5, SLPI, DDC, VPS18, AXIN2, ITGB3, GCLC, AR, TFEB, SLC44A3, PRKCE, CENPT, OPTN, RBP4, KRT34, TNFAIP3, AKR1B10, AMHR2, TFCP2L1, F2R, CLEC4C, ANXA10, CLIP2, FA2H, DIO2, NEK7, MROH1, ATP2C2, RAB29, CLDN12, OSR2, SACK1G, PLA2G10, HTR3D, CCDC42, MAL2, BDKRB2, GSTA2, RAB7B, CGN, ICAM1, RNF17, ARHGAP27, RGS5, THY1, C6orf15, BDKRB1, SPDEF, EDAR, ARHGAP18, CSF2RA, NOS1, TNFRSF9, NCR1, CYP4F2, CXCL2, RASGEF1A, KCNV1, KCNJ16, HHIPL2, GABARAPL1, VSTM2A, NLGN4Y, GBP2, GCOM1, SELENOP, UBR4, HIF1A, TRPM8, INHBA, PELI1, FZD5, CYRIA, HOXB6, PRPH, SOWAHD, FIBCD1, ELOVL2, CDCP1, TAS2R43, CRYM, NPNT, SLC17A1, LHCGR, BATF2, ADGRV1, KCNJ8, SH3TC1, CPN1, H3C12, UGT1A6, FAM110C, OLFM2, METRNL, ARR3, TLR4, ALDH1A3, CRYZL1, SLC39A10, H4C9, SH2D5, TRAF1, BCAS1, GPR132, FOXJ1, ARHGAP25, AKNAD1, RAP1GAP, ARHGEF35, ASB10, HOOK1, ANKRD1, SLC38A1, C11orf52, CACNG2, DLK1, YPEL1, GSTA5, RASSF9, TSBP1, ZP1, NTN1, STAT5A, MROH8, ITIH2, CXCL5, EPB41, COL4A4, EPS8L3, ST8SIA4, CCDC30, TLCD2, RHBDL3, PLSCR4, HMGN3, PTPRH, KRT78, NSD2, DMRT1, AADAC, SOX13, TRIM54, KBTBD12, IHO1, SERPINI1, NREP, ABCG2, TMEM171, PER3, NEURL3, TM4SF19, RGMA, SPTLC3, HMGN5, KIF12, HIVEP2, UGT2B11, PDE2A, VAV3, RAB37, BMP1, CD163L1, PI3, EMID1, TNF, CGNL1, GJB3, SEC23B, P2RY6, NFKB2, DIAPH3, TMED7-TICAM2, CERS1, SCG5, SQSTM1, SLC6A15, PDP1, ACSM4, NRTN, GLI1, GPNMB, POLN, SOCS2, ACSF2, TM4SF5, KLF11, ALDH1L1, PRRG4, ARHGAP42, ATP8A1, KRT79, MFSD12, FSTL3, ZEB2, RRAGD, EGR4, MRC2, PPTC7, EGFR, GALNT9, ALDH3A2, RAB3B, CA9, SSC5D, LPIN1, ANKRD30BL, HACD4, CYP3A7, TFF3, PRSS12, IFITM1, TMEM231, CPEB1, C11orf86, RAB3IL1, PLAAT5, SCGN, RTN4R, RAVER1, MMP1, PLEKHA5, BCL2A1, VAPB, FBXO15, CFI, PRDM8, NCAPG, SLC2A6, TPTE, FCGR2A, COL1A1, DYNC1H1, MVD, MYRF, NOTCH3, OCA2, FRMD8, SFTPC, MICB, PHGR1, CD22, NEFH, SLC35G2, PLCXD3, JAGN1, DEDD2, RGS2, CCDC9, CACNA1D, CPLX2, CDH17, CDKN3, HABP2, H3C7, LOXL4, CYP4F11, FAM162B, SMPDL3B, CDKN2C, PRAMEF5, LY6D, NKD2, GLIS2, CCDC148, SOX2, SPESP1, UROS, HHEX, SCX, RPS6KA3, SPP2, H1-5, IFFO1, DDX60L, FGFR2, PRICKLE2, HS1BP3, SOX8, SVEP1, H4C8, MUC5B, DUSP5, RAB27B, HSPA1B, MOB1B, WDR45, NR1D1, TTC21A, FBXL16, CCDC150, BAAT, RGS16, RHOU, CCDC85A, LOC728392, ANKRD29, CCL3, KCNMA1, EN2, NRIP3, PRR11, NPL, ABCB6, APBA1, FLRT3, PEA15, OSBP2, RBP5, EFR3B, NRGN, CFH, PLCH1, RAB20, PRSS22, SIRT2, PLEKHG7, DHFR, ERBB3, PLAT, BMAL2, HNF1A, H4C4, SLC6A16, MEX3D, CDH4, TCP11L2, SUSD4, CCDC7, FOXO1, ZNF883, RASAL1, USP44, SPATA21, NRCAM, FAAH2, ANPEP, SOX6, FCMR, FGG, DEFB1, LIN7A, PRKAG2, ITGA1, FBXO32, SH3TC2, KCNQ1, ALDOC, IFI44, SLC16A6, FANCD2, FGF1, REPS2, TGFA, PHLDB1, GNPDA1, TMEM125, RNASE4, F13B, BIRC7, KDSR, ENO2, CSGALNACT2, SPINK1, CLIP4, TMT1B, RASEF, USH1C, SUN3, MN1, PXN, VGF, MAPDA, SYPL2, GPR139, PADI3, RTN4RL1, PLXNA2, PODXL2, UNC5D, KRTAP9-7, CPNE4, TREM1, SULT1E1, CSF3, SGK1, HIPK4, CIART, GFM1, SLC12A2, LAMB3, ACSS2, PDCD1LG2, EREG, ABLIM3, VSTM1, DNAH17, CTSB, TBX4, LEFTY1, FFAR4, NIPAL4, BEND6, COL10A1, SLN, PPP1R15A, SLC47A2, FGFR3, TRIM6, SLFN13, RUNX2, MYADM, KRTAP4-7, WNT4, CXXC4, RAB42, TNFSF10, TMEM53, ADAMTSL1, CXCL8, UNC13A, CIDEB, BMP2, FUT1, MAOB, TCHH, VASN, EMP2, RNF144B, OPN3, ADRA1D, ID4, MSMO1, C11orf68, RRAGC, TNNC1, CHST2, SERPINE2, F2, KLK1, HGD, PALM2AKAP2, PTPRN2, GATA5, TFAP2D, EPCAM, GRIK2, SLC17A3, AREG, LRRK2, TDRKH, MFAP5, HMBOX1, PACSIN1, BCL11B, GLT8D2, CLDN10, TMEM229B, EGR1, LIPC, TPH1, MYO1A, EGR2, A1CF, CADM1, CES1, ARSI, CEMIP, PBX3, SPACA4, MIA2, MAST4, ZNF461, L1CAM, OASL, IL27, DNAJA4, TXNIP, ANGPT1, KRT4, PTGDR2, NTS, TM4SF4, KRT222, GH2, GPR150, CDS1, BBS9, NUPR1, SERPINF1, SRRT, CADM2, PDE11A, TPO, ABCA1, SORD, ACIN1, COL21A1, STX11, EFCAB3, SLC1A7, CCL5, CPA4, IL10RA, OIP5, RAB9A, OR4D9, ANG, STON1, EPHB3, TEX19, PHLDB2, OXTR, XBP1, EVI2A, IL6, LGR6, BMERB1, PLA2G4E, TMEM130, LMNB1, NID2, MTX3, PLCG2, VIL1, INPP5D, CD14, SUPT3H, PTAFR, ENTPD2, MGAM, IL17B, RNF182, SLC8A3, DYNLT2B, TAS2R60, CP, ZNF169, SPOCD1, PRY2, KCP, STIL, AKR1C3, H1-3, ENTREP1, DNAJB9, FMN1, ZNRF3, MAFK, XDH, SLC39A5, PCDHB6, SLC2A14, CYP4F3, ECM2, DNHD1, COL4A3, ELMO1, KANSL1L, CBX5, NHSL2, TMEM150A, GALE, WIPI1, FBXO27, SYTL3, PCDHB9, SIMC1, PDE7B, STRIP2, EFCAB9, VEGFC, KNDC1, GRB14, RIN1, NAV3, CRIP3, OSMR, CD274, PF4, CSF2, HBEGF, EHF, TLR1, ESRRA, ECM1, NFKBIB, PDZK1, EMP3, MAP3K1, H4C6, CCDC80, CBR3, KRT15, PTCH2, BCO1, ARHGEF4, DCLK1, H3C10, ADORA2A, CBLN2, SULT1C3, TRIB3, RNF43, ISG15, RCSD1, ARRB1, RPS6KA5, CYP27A1, PMP22, INSL4, FAM78B, BRPF3, CREB3L3, LBX2, GAL3ST1, GPC3, KLC2, TBC1D7, SH3BGRL2, RHOBTB1, ABL2, CIMAP1D, RHEBL1, SLC5A7, TM6SF1, CDC40, H2AC17, CYP4F8, M6PR, TNFRSF12A, SP140L, PRR15L, HNF4G, GASK1B, TMEM215, VWA5B2, WDR17, BCL11A, ARID5A, SYNE1, TCEAL7, MAP2K3, CDH10, DHRS9, LRIF1, TC2N, ATP2A2, CFAP74, AVPI1, C11orf96, BEGAIN, DCHS2, CCR7, CDH1, MYOCD, TSPYL2, TAGLN3, SIGLECL1, MLKL, CFAP77, SALL2, C3AR1, RND3, ZNF563, UXT, LCP1, APOL6, AKR1C1, TP53I11, MAP1B, BNC1, C9orf72, CEBPB, PNMA6A, ICA1, SSTR2, ARMCX1, CFHR4, LGALS2, MAP1LC3B, PALM3, IL24, AP5Z1, H4C16, MATN2, KANK4, KIRREL3, KCTD1, TMEM92, HSPBAP1, FLCN, CEBPD, HOXB5, GRIN2C, CA8, FLNA, LANCL3, ITGAX, ARHGEF15, RNF19B, EFCAB5, SH2D6, SBSPON, LRRN3, SAA2, PIM3, CCDC154, ARX, TNFRSF11B, TNFSF9, ZFAND2A, TPBG, MARCKS, SP8, CD68, PTPRF, PLEKHO2, PAX2, AHSG, SMOC2, PAGE2B, ABTB1, RGL1, SIRAL2, AQP3, PLPP7, KCNK7, LFNG, RPL28, SGCA, SULT2B1, WLS, SLC26A9, SEMA4G, KDM6B, VAMP1, PLEKHB1, ASPM, AHNAK2, CCDC8, SIM2, CCDC3, IFIT2, FOSL1, MROH2A, GPC6, TBC1D2, LGALS9C, OR1N1, ABCA12, CAPZB, GIP, GPBAR1, ZNF608, CLMP, DENND3, H4C12, MAFF, SHISA6, MARCHF4, EPS8, TMEM158, ASB4, IL23A, F10, WBP2, BMP4, ID1, VNN1, MATN4, DSC2, PLEKHO1, MAP2K6, NKD1, IRX4, GPR137B, VGLL3, CAMK2N1, CCDC34, LXN, TRIM22, CABP7, LY96, KCNK5, SEMA4D, OTUB2, ATOH8, HEPACAM, ZNF730, BCL2L11, SGK2, BEX4, PEAR1, EPHA4, ACTA2, DACT3, H4C11, RABEPK, TAFA5, PDZK1IP1, SLITRK6, ADAT2, PLA2G4A, SCYL2, TAF4B, TTYH2, PHLDA2, AMDHD2, HES3, PAEP, THBD, HCAR3, TMEM270, IL16, POLR2D, PROM2, GIPC2, APOH, RPA4, GLYCTK, CFTR, PRSS35, NHSL1, LPAR6, ALOXE3, RDH5, UGT1A8, SLC17A5, PDE4DIP, ZNF846, CLDN14, VANGL2, SAMD9L, ARMC12, ARHGAP17, HJURP, WNK2, ADAM32, DMD, BAIAP2, SNCA, NLRP6, MROH7, PPP6R1, ATG2A, PXMP4, NCR3LG1, SLC5A11, CDCA3, LIX1, PROC, SLC31A2, RASGRP2, CACNA1H, KCNG3, C2CD4B, CAPS2, VIT, SLC24A4, NCMAP, FOXC2, OR4D2, SLC22A12, ADSS1, VAV1, FAT3, C4orf33, ADH6, BHMT2, EPHB6, FGA, MEGF6, WDFY3, OR6C4, EPHX1, PTPRC, PTPRR, HLF, SPATC1L, SLC60A1, GCH1, RRAD, CD55, UPK1B, GJC3, SULT1C2, YJEFN3, ADAMTS8, CTSL, PTGES, PGPEP1L, SMC1A, TLE2, PLIN2, TPD52L1, SYT7, CACNA1G, CERKL, RASGRP3, TCHHL1, COL9A3, TRIM31, ETS1, FAM163A, LARGE1, MDGA1, ERLN, RTKN2, IL32, PFN3, PLEKHG4, PHF21B, CDKN1A, SPC24, GAD1, IGDCC4, SPAG9, CSAG3, CCL7, UBE2H, STEAP1, DUSP26, TIPE3, RELB, BCAR3, PCLAF, EPS8L1, ST7L, SLCO2B1, C1orf54, TAF3, LHFPL6, H1-4, UAP1L1, BRCC3, ATG13, MAPK8IP2, MCF2L, SLC38A2, VTN, MILR1, TP53INP2, FRMD6, C9orf152, LMO7, KCTD16, SLC6A9, FLRT2, DNASE1L3, EPHA2, FOXD2, FMN2, DNER, PRSS56, CHRNA4, MERTK, LRRC52, ZNF69, CRLF3, PLAU, KCNE4, NPTXR, STEAP2, CNN1, ZSWIM4, ART5, INHBB, CD82, PLA2G4C, POF1B, PDE6C, ESCO2, TINAG, TIPARP, C2CD2, NCF1, PLEKHH2, CLCN7, PER2, HMSD, PKIB, ZNF606, CPNE5, DUSP7, CD86, IRAK2, WNT6, CTPS1, RHOF, FNDC3A, HERC4, GPRC5A, IGFBP1, ECEL1, MAP1LC3A, DGKE, ACY3, SPOCK3, DOK4, SLC29A4, DLGAP5, PRR15, IL21R, ARC, ADM2, PHYHIPL, PAX7, NTNG2, F7, GTF2I, IL4I1, KCNAB2, ATP7A, PKDCC, AGR2, HOMER3, KIF3A, CHD5, IER3, GRTP1, MAPK6, GEM, GPR68, CFHR3, DYSF, MOBP, PATL2, SAMD4A, ELOVL4, FMNL2, PTPRU, FOXA2, ADGRL4, IDNK, CAMTA1, ULBP1, MMP25, ZC3H12C, NMU, SORBS1, DCST1, GNGT2, PSG8, ADGRL3, EBF4, MCOLN3, SLC7A6, HSD17B14, CHAC1, CBX1, HSF5, RND1, ADGRF4, RLN2, LHX8, FSTL5, MEAK7, CENPF, TMEM198, NEB, GSDMC, SPARC, PDGFC, PPA2, NCALD, ITGA3, CYP2C8, DAND5, KLRG2, MRAP2, ZNF114, H4C1, ADGRG2, KIAA0040, SMCO2, COXFA4L3, FKBP5, EFHD1, CATSPER1, TPD52L3, SLCO4A1, TSGA10, LAT, GJB1, CTTNBP2, FOXR1, QPRT, TSPAN13, RCOR2, MXI1, DNMT3A, SULF2, SOWAHA, GNA14, ATP10D, PODXL, PSG11, FAR2, PLD1, SOD2, LOXL2, TEX22, PGF, IL11, TTC9B, DCDC1, STAMBPL1, FOXP3, KCNE5, KRT19, C2orf72, SEMA7A, KLHDC7B, WDR72, ARHGEF2, ARL13A, ZNF789, RILP, EPHB2, MT1F, HAS3, CPNE7, MAP3K10, PRODH2, GLS2, RIMKLA, NDST4, MYL10, SLITRK5, LIPG, EFCAB11, TRIM24, SLCO4C1, DSCAML1, VDR, HOGA1, TM4SF1, TMC5, GRB7, FOLR1, ATF3, DMBX1, HELT, DUXA, SACK1E, NR1H4, TPRG1L, FNDC11, BCAT1, ITM2A, PSAPL1, GYG2, C21orf58, DRICH1, DISP2, OTOP3, PLAUR, OR4N2, SBSN, CAVIN3, ABAT, NPY2R, TBC1D8B, TYROBP, PRSS57, WNT11, TJP3, HLA-DMB, ATP6V0D2, SLC16A10, FOXA1, GSG1, BIRC3, ACSM3, HOXA6, GFPT2, TBXAS1, NEXN, FAM229B, WIPF1, ZNF107, KIFC2, PON1, ZBTB8B, TICAM1, CLDN4, PTGS1, STC1, FAM9C, SCUBE2, CEND1, TBX21, GRHL3, UBE2U, ITGA2, UGCG, VNN2, CTSO, PSG5, ZNF165, BAMBI, MCTP1, C8orf74, ASCL2, MTHFD2, C1QTNF6, KDM1B, TMSB15B, SERPINA10, CORO2A, TMEM37, PKP2, CCNG2, SH2D3C, CYP4F12, CRYAB, NEURL1B, FCRL6, NR2F1, NR0B2, MAOA, SPNS3, FLT3LG, TRIM34, SEC14L2, SLC23A1, PDE1C, UNC5CL, PLIN3, TRPC6, STOX1, SETBP1, GPR137C, EXOC3L4, FCGBP, HSPA1A, CDH6, MZB1, NDRG2, SLC40A1, SP5, FGL1, UGT2B10, ZNF92, NTN4, HNF4A, ZNF329, LAMA3, MAGEL2, PXDC1, AKR1B15, SSBP2, NECAB2, MOSPD1, EMP1, RASGRF2, JMY, SEMA5B, DIRAS3, ZNF773, MGAT3, PROS1, NFKBIE, SAMD11, CCK, SLC7A7, FAM131A, MMP10, NPC1, BMP7, HK2, CNOT4, AOX1, RNF222, H4C13, CCL20, UPP1, STC2, CORO2B, CRLF2, FOXS1, NFKBIA, DDIT3, BEX2, NEU1, SFRP1, PLCB1, EML4, SCARA3, CXXC5, NTSR1, MYCBP, SWT1, PLIN4, SAMD4B, WASF3, VAT1, PIF1, HCAR2, TOX3, MTURN, RBCK1, COL13A1, BCO2, HYAL1, FOXL1, SLC25A45, GPX2, GRM4, BHLHE41, CDA, GOLT1A, ACP5, NEDD4, PLEKHG5, GSTA4, TPP1, CCND3, THRA, FAM25A, DMRTA1, RASD1, PCDH9, MAGI3, PRSS23, ITGA11, QTMAN, ADRB2, SACK1A, FST, TCAF2, RASSF6, ANK3, LONRF3, GPR162, IFI27, FXYD6, F2RL1, NRG4, AMBP, HSPB8, ACSL5, MBP, SPTSSA, NEK2, C1QTNF9B, SRSF11, CNTD1, C5, CLDN2, STAT4, PRB1, ANXA13, DACT2, SEC14L6, PHF1, DNAJC22, FOXA3, WFDC5, TMEM31, TEKTIP1, TINAGL1, EPCIP, UBD, WNT5B, TNIP1, CSHL1, ULBP2, CLSPN, TNS1, TMEM253, PTGS2, LY6K, KLHL35, EDN3, CITED4, B3GNT5, SHH, BCL2L15, KLF6, FAM13A, SAT1, BIK, PNMA5, TAC3, CATSPERZ, CREBRF, HMGA2, SPATA17, IWS1, DHDH, GLMP, NR1D2, HTR1F, NIBAN1, EDN1, SERPINB7, TRPV2, CXCL12, STYK1, PCDHA8, GLB1L3, PHLDA3, TNFSF11, CASP1, PKD2L1, MEIS2, XPOT, HILPDA, FOXP2, ENTPD8, MMRN2, LRCH3, DEPP1, SPHK1, ERI2, TPTE2, FOXI2, H2AC16, SH2B3, LAMC2, ASGR1, KIF19, DMRTC1, FGB, CFAP251, CITED2, FAM167B, ASRGL1, NKX2-4, PLEKHH1, GNG3, H2BW2, NFKBIZ, FXYD2, TMEM106A, SMURF2, IFRD1, TESMIN, DOCK8, ANKRD30A, GRPR, PCLO, RHCG, EFNA3, ZNF660, H2BC21, SDR16C5, SHBG, EGLN3, CCBE1, B4GALT6, ITPRIP, ST6GALNAC2, HES1, FOLH1, DRC11, AKR1C4, INCENP, DUSP16, TMEFF2, NTRK3, SMOX, PLEKHM1

Column: 12864_2015_1521_MOESM1_ESM.xlsx-3_0µgcm²_72h-Unnamed_1
Genes (885): CPD, HPX, KRT34, CST1, MAOA, AGR2, CYB5D2, PTGDS, IFI44, SH2D3C, TGM2, CIB4, SUSD4, SSC5D, AHSG, YPEL1, GPSM1, EVI5L, RSPH14, SPANXA1, SETD6, PLPPR1, TP53I11, ANGPTL4, ADARB1, FGF11, PLAAT5, RIMKLA, CRH, ARHGEF4, CCDC170, CDK18, PANX2, LUM, ZG16B, PTPN6, RAPH1, CLMN, HRK, S100A1, TRAK1, ISG15, TCHH, FGFR3, LAMB2, OLFML1, NPNT, CLEC12B, AKR1C1, NEDD4L, MPP1, ATP2C2, DIS3L2, TINCR, PLA2G4C, KCNJ13, CALCOCO1, MFAP2, PGGHG, SLC6A12, ASB2, MCFD2, MACROD2, MINK1, BCAR3, ANKS4B, SLC8A2, YPEL2, WNK2, PELI2, SURF2, FGFBP3, PUM3, ADRA2A, FXYD6, CCBE1, ADSS1, ADGRD1, SLC17A4, MB, MYRF, PADI3, ASIC3, SLC16A6, TNS1, XBP1, ANG, PIP5K1C, AQP6, SRMS, LAMA3, NDUFAF8, F2R, SLC38A11, TPPP3, GREB1L, OASL, GLIPR1, SH3BGRL2, SH2D5, TF, NFIX, RASSF5, LDLRAD1, GAL, ANXA10, ADGRV1, C11orf91, GPNMB, PRR15, PTPRCAP, MGAM, KCNJ16, DNAH5, RHOBTB1, NHERF4, ENTPD8, SPDEF, ELMO1, G6PD, GMDS, MUC13, KLRC1, ANXA13, KPNA7, DKK3, FOXA3, SSH3, GRB7, HPCA, CDC14B, DDC, FGD5, OR4F29, CES1, FFAR4, LGALS2, SKOR1, SDK2, PLA2G10, BIN2, SLC22A23, CRYM, SLC1A7, COL16A1, SLC6A16, LCN15, SLPI, TLE2, SEL1L, IRAK2, ADH1C, IFITM1, CLDN4, SOCS2, TNFRSF18, ENDOV, PLEKHH2, RAB37, PTK2B, MEGF9, LCE3D, HES1, NOG, PDK2, DSCAML1, HNRNPH3, TRIM40, MT-ND5, DDIT4L, TSPAN13, TNFSF15, CTSL, TJP3, RASSF7, LSAMP, TAGLN, SLCO2B1, CHAC1, RYR1, BSG, MTSS1, EFNB2, GPX2, QPRT, LDLRAD4, TLN1, CLDN2, TM4SF5, PRTN3, SCLY, ARRB1, AGT, MTHFD2, MT-CO3, LRGUK, ITGAL, CPB1, ERBB3, MCF2L, TRPV3, TENT5A, BCAS1, CYTIP, STARD10, AQP3, SLC23A1, MAST3, FGFR4, DOK4, CYP4F12, HSPA6, KRT4, XDH, SCARA5, ADCY4, AZU1, NOX1, RTN2, MAOB, DPP4, MPIG6B, TFPI2, PSG1, RHCG, PCSK6, CCDC59, NR1H4, ACVRL1, VIL1, TP53INP2, ARSL, APLP1, ZNF608, FAXDC2, PRSS2, RAB17, PTPRU, GNGT2, CRIP3, GTF2IRD2, SORBS2, QTMAN, IRX4, KCND1, BMAL2, SERPINI1, ITIH2, MUC5B, NAPA, FGA, SELENOP, TP63, OVGP1, NCALD, SLC2A12, ADAMTSL1, ACY3, SERPINA3, ARHGAP4, CERS1, EXD3, NPY1R, TLE4, MYO1A, NPY, HNMT, SLC7A7, CFAP157, TP53INP1, ITLN2, PHF21A, TC2N, LGALS4, FHAD1, LCN2, CAMK2D, FMO5, MXD4, TLCD2, PLXNB1, BTBD2, TNFRSF12A, CACNG8, CYP4F2, HABP2, BICDL1, ITGB2, TLR5, AFF2, RLN1, FOS, UNC13B, C6orf132, IFITM10, CCDC85A, GSTM2, GABARAPL1, NPSR1, CLIC4, DMRTC1, BCKDHA, PSPC1, FCGBP, TNFSF14, WDR72, KIRREL3, SEMA4B, C1orf21, SGCA, C1orf116, PGM5, CTTNBP2, WNT4, RGL1, CITED2, TMEM45B, KCNK3, CYP2C9, ZNF785, SLC52A3, ABCA2, SYNPO, F13B, GSTA2, TRIM31, GHDC, CD300LG, TNFSF13, PCDH1, EPHX1, NYNRIN, CYP26A1, INSL4, THRA, B3GALT4, VSTM1, TNFSF10, NRIP2, TPD52L1, YBX2, C11orf52, LY6K, BCAM, EPS8L3, MX1, FOLR1, ZNF492, ATOSA, AK4, EBNA1BP2, SAMD11, BAIAP2, ST6GALNAC2, POU2AF3, CITED4, ARHGAP22, RORC, LINGO1, FN1, KCNG1, CASP1, BCAT1, TMEM171, GABBR2, PDK1, CEND1, DCLK1, CDH16, GJB1, UBASH3B, SLC39A5, MZB1, ASIC2, ISL1, NINL, DCDC1, GRHL3, CCL5, SEMA4G, GALNTL6, SERPINF1, NEURL3, TMT1A, GDPD5, NOL4L, OSR1, CEACAM3, SLC16A3, HYI, NEIL3, JUNB, DNAH17, TEF, AGR3, CSRNP1, NOTCH3, C11orf87, PHLDB2, C2orf72, SRCIN1, CCNG2, HS3ST3B1, FURIN, CDCP1, MRAP2, PCSK5, TSPAN8, RAP1GAP2, ENTPD2, SLC5A10, HTR1D, KLRC3, MAP6, NFE2, NTNG2, GOLGB1, CCDC184, HOXB2, RAP1GAP, CACNA1D, SSTR5, PPP1R14D, FRAT1, MARCHF4, CEACAM4, RGS2, SLC35D3, ABAT, AP2A1, CEACAM7, FUT1, PRDM2, ARFGEF3, PRSS3, IFRD1, LGR6, PRRX2, NTRK3, NKX3-2, BMPER, GOLGA7B, ZBTB37, BOLA3, PATJ, TLR1, ECM2, DBP, MUC1, IL32, FAAH2, VTN, ESF1, RELB, ZNF827, CAPS, PLCXD3, CPN1, FAM149A, CFH, LATS1, EPB41L4A, GLYCTK, FXYD2, KLHL24, ERICH4, VGF, NRTN, PDE9A, EDN3, ADH4, SCNN1A, PKDCC, PDCD4, ADH6, NPY2R, PIK3IP1, F2RL1, CFTR, C4BPA, ADRB2, AMBP, CSTA, FOSB, DYNC2I1, CRABP1, C1QTNF1, KALRN, FUT3, PHEX, SDC3, LHFPL1, HOGA1, AGFG2, SFTPA1, CP, ITM2A, PRR15L, LAMC2, PPARA, SHC2, SLC29A4, SPINT1, ABLIM2, DMTN, TM4SF4, ALDH1L2, NTN5, IL1R2, SHROOM2, TFF3, PNPLA2, ASL, ANXA9, CYP3A5, LOXL4, LGALS9C, POU2AF2, KCNQ1, IGDCC3, OR1F1, GAL3ST1, SETBP1, CPLANE2, TCN1, EBF4, SPTB, CHPF, ARSD, RBP4, NUTM2D, CEACAM6, ATP2A3, TM4SF19, CYP4F3, ELF3, LHPP, NAALADL2, DOCK2, CORO2A, GMFG, WNT6, MYBPC2, PADI2, SFMBT2, MROH2A, LHFPL6, COL13A1, HHIPL2, FGL1, KCNN1, CLDN7, PNRC1, SMPDL3B, GBX2, NIBAN1, UNC5CL, GALNT4, C1S, HGD, SLC26A9, DNM2, SMIM14, STK38, TAFA5, AREG, GDA, REPS2, IL4I1, RNASE4, SPAG4, SPANXB1, RSPO3, TM4SF20, ASCL2, RPRML, CDH23, DAPK1, SHROOM3, ULBP1, IRF2, TRIB3, KCNK5, RAB6B, CNTN1, HK2, TOX3, KCNT2, FGFR2, TMEM45A, UPK1A, NEB, ACER2, DHCR24, C3, TMEM37, GREM1, BCL2A1, TCAF1, STS, ACTL8, C1orf115, VTCN1, AGRN, STAMBPL1, MYO18A, IL38, UGT1A6, TTR, CELSR2, PTX3, POLR3G, CDH17, PRKCE, VPS13D, BMP6, LRP10, ATP2A1, ARMH1, SLC5A12, CRAT, KCNF1, ADAMTS10, TMEM106A, CXCL1, MAP2, SPDYE3, NIPAL4, JUP, EDAR, CIBAR1, FOXO4, PDE5A, GSTA5, MINDY4, RASA4, IL11, VAMP8, FAM162B, SPTLC3, EFEMP1, DHRS9, TRIB2, APOH, CORO1B, RAB40B, CDHR4, FGB, ALDH3B1, CCDC80, CLMP, EFR3B, MANSC1, GGCT, CD82, SERPINB7, FGG, POF1B, NOL10, SLC24A4, PACSIN1, PBLD, ACMSD, VWA5B2, CACNG7, GARNL3, ZEB2, COXFA4L3, SLC40A1, AGTR1, MAP7D3, VDR, SERPINB8, F7, PRODH2, POLR2F, LAD1, FAM153A, HPDL, PNPLA7, H2AC13, KDM6B, PROC, CCK, ANTXR1, KLF9, CPA4, TPGS1, ANK3, IL6, SERPINA6, FABP5, TRANK1, RNF216, GK, CTNNAL1, RTBDN, CYP4F11, FAM25A, PSD4, CXXC4, NDRG1, INF2, CTAGE4, ANKRD2, SLC22A3, PPL, RNF182, CRYBB3, CFI, MIA2, UNC93B1, PLEKHB1, BPIFB1, SAMD4A, STC2, COL1A1, PLA2R1, ICAM1, LDHD, KLRC4, A1CF, SBSN, ALB, ST3GAL6, PHF10, SLC67A1, MARVELD2, RARRES1, KISS1R, SACK1E, EGLN3, FRMD5, CCDC183, SAXO4, CFD, HR, GSN, IL27, TCN2, IL21R, ANKRD1, CRYL1, FGD4, KIF12, CCDC62, KITLG, FNDC8, NRG1, ZFP36, PRSS22, EREG, MAL2, TBC1D3B, TSPAN11, ZNF486, MLXIPL, SLAMF7, ST6GALNAC1, MYO1D, BCL6, EGR2, COTL1, FGF17, GBP3, CDH6, SERPINA1, HSF2BP, PHLDB1, HCN2, VSTM2L, GHITM, LOC391322, KCNMA1, NAV2, LARGE1, EBI3, HS1BP3, SLC12A5, SULT2B1, SCUBE2, MT1G, GBP2, RDH5, SELENBP1, EHHADH, IGFBP3, ELANE, LRG1, CDA, RRAGC, TJP2, LAMA4, HLA-DMA, UGT2B15, ALDOC, MCU, BDKRB2, S100P, CA12, LIMA1, VAC14, CFB, RGS16, TTLL6, MSMB, RIN1, HAS3, C11orf96, SPOCK3, C9orf152, GPR146, USH1C, CA9, ARSI, TMEM158, PLCB1, SLC45A1, ATXN2L, TMOD4, RNF144B, ALOX5, ACSL5, CA11, FBLN5, LRRC36, ADRA1D, SMOC1, OVOL2, ATOH8, GFRA1, SMPD1, NR2E1, RAB11FIP4, RNF224, PTP4A3, PTGES, GPATCH4, ABCC6, ECEL1, LXN, TIPARP, MMP1, GRTP1, LGALS7, CFHR3, NHERF2, CEACAM5, MPV17L, EFCAB6, ASGR1, NECAB2, CEACAM1, KRTAP6-2, IL1R1, SERPINA5, SPON2, ZNF100, HBB, RAB20, BNIP3L, COL4A4, CLIP2, ASPNAT, LINGO2, MCTP1, SCIN, SLC6A15, GRID1, NDRG2, TAF1B, HLA-DMB, SVOPL, CTPS1, ARID5B, UPP1, ABCC3, RRAD, SLC23A2, RXRG, LPAR5, SAGE1, KLK1, SYBU, PTPRR
